Gene lists read by software from the paper's tables and supplementary files (Rummagene). Names were converted to human gene symbols, whatever the organism studied; row order is not kept.

Genes (7): TLR5, TLR3, TLR10, TLR8, TLR4, TLR7, TLR9
Column: KHVI_20_2306675.nxml-Table_1-TLRs

Paper: PMC11657068
